Source: Rummagene, which extracts columns of genes from supplementary tables. Genes are given as human symbols even where the study used another organism, and not in the table's order.

Genes (364): ZNF821, ESYT1, AAGAB, COG1, SMIM10L2B, SPTLC1, GALNT9, GFRA1, SEPTIN6, IFNAR1, OGFOD1, GSE1, TNK1, KCNIP2, NFE2L1, XYLT2, TLE5, TUNAR, NIN, MCU, EFL1, DGAT2, PRKACA, SAMM50, PCDH8, AP1B1, SGSM1, ADAM11, CENPP, POLR2E, THAP11, MASTL, GPR68, SBF1, IGLON5, PDXDC1, USP31, CFAP119, TSGA10IP, PLPP6, GLG1, KLHL26, ADRA2A, FHIP1B, SNPH, ARHGDIG, CCNE1, ECD, ZNF587B, SOX1, SLC25A42, ST8SIA2, CREBL2, CHODL, MEIOB, C1QL3, THY1, IPO7, CFAP410, B4GALT6, WASHC2A, DIRAS2, TK1, STT3A, XPOT, KLHDC2, TCERG1L, SNCG, B4GALNT1, ZNF528, LTBP4, ADARB1, PCSK2, ZC2HC1A, ZSCAN5A, LMO7, SYNGR1, CPEB1, UBE2I, ZNF213, CAMK2G, CTXN2, ANGPTL6, PRSS36, PDXK, SPIRE2, ESRP2, NPIPB12, NEURL4, ZNF574, ST8SIA5, RPP25, MAP1A, AP4S1, VSTM5, AGK, FBXL14, DAB2IP, NSF, SACK1D, AKAP5, DZIP1, PPP5C, NAA20, TOP6BL, RYR1, SLC43A2, UBE2Z, PRPF19, GMPR2, INHBE, MPP2, PSD, MAP1S, ZFP64, CARNMT1, TANGO2, SPHK2, BAG5, USP25, PCDH19, ALDH1A2, PRPH, ARMC6, MAL2, ZPR1, KCNN4, CEND1, AMBRA1, PROSER3, SLC25A45, TMEM132E, CBARP, KISS1R, TMEM62, DNAJA1, FLOT2, SMARCA2, DHX40, RALGPS1, ECPAS, EDN3, KDM8, ZNF706, PLEKHD1, PGAP6, MARS1, MPPE1, UBAP1, PTPRR, NLGN2, ZNF30, REX1BD, HRK, HSP90B1, SAMD10, ADPRM, WDR5, CELF4, ABCB9, TBCEL, XKR4, L3MBTL2, ACTN1, PNCK, SYT5, CTSA, RND1, HPRT1, PPP2R2D, NRIP3, C12orf43, ZKSCAN2, OAT, NDEL1, PTGES3L, FOXK2, KPNB1, SYT12, GIT2, TSLIG3B, EID3, WFDC2, TMEM191C, USP12, TTC7B, SREBF2, ZNF229, CRK, LGI1, YWHAB, PABIR2, VSTM2B, AACS, WDR74, SLC17A7, EARS2, GABPB1, DRG1, UBE2O, GCAT, AFG3L2, KCNH4, LHX6, ARHGEF7, GRIK4, IPO4, FOSB, PARPBP, PRR36, YWHAZ, OSGIN2, HCCS, DPP3, SERP2, GPI, CRTAC1, AP3B2, ZNF48, MAPK8, KCNC2, MRPL10, CCDC92, ABCD2, TRIM3, NUDT15, GSG1L, PWWP2B, BCL2L10, SLC39A4, DDHD2, RAB26, RIOX1, DPAGT1, KIF11, MLX, C2CD4C, ARNT2, ARHGEF17, STXBP1, CIPC, PDK3, ASIC1, PKNOX1, RTL8C, ZNF33B, KCNJ4, CCDC3, PGAP3, PPP1R3F, PRSS3, ATRX, FOXRED2, RAB3D, CYTH2, TESC, STXBP6, SEZ6L, PHLDA2, INSM2, CACNA1H, RBBP7, PBX3, SLC25A14, WDR13, RHEBL1, TMEM143, EEF1A2, C19orf12, SNAPC2, NECAP1, MMS19, R3HDM2, GLYR1, FERRY3, OTUD5, TDRP, IL17RA, ST8SIA1, DGKZ, NDRG4, PTPRE, HUNK, CYP27B1, IGSF22, ANKRD54, TESK1, TUBB3, TBC1D24, CTSD, SUGT1, ZNF28, PLAA, DEGS2, TAOK3, ZNF597, CALB2, PDCD2L, VAT1, SHANK3, METTL1, DCUN1D2, DGKH, CSNK1G2, CIAPIN1, WDR37, TANGO6, STRBP, ZNF667, SGSM2, NUMBL, LCTL, TTC9B, RIMBP2, EIF3A, AP2A2, GAL, ALKBH5, SIK2, YPEL4, CAPRIN1, DYRK1A, ATF5, FRMPD4, PHOSPHO1, DLK1, AMIGO2, HS3ST4, RGS6, HPS4, MRM3, SUGP2, THYN1, GATD3, HACD1, NSDHL, EIF1AX, CSRNP2, TUBA8, GGN, SUCLA2, MBD2, RPGRIP1L, PLCB1, MADD, DNAL4, ZNF839, GRIN2B, NNAT, RUSC2, CPAP, DUT, RRP1B, DUSP3, ASB16, TM9SF4, COCH, LRFN1, GAD2, GINS3, PBX4, FNDC3A, FANCA, GLA
Column: elife-70779-fig8-data2.xlsx-Raw_enrichment_results-Unnamed_223
Caption: of the adjusted p-value of each term. See also Figure 8—source data 1 and **Figure 8—source data 2**  Enrichment results of the genes in the consensus module (colored ‘turquoise’)

Genes (375): AP3D1, GAS6, MPP2, PTPN5, WARS1, GALNT16, PNPO, SEH1L, CPEB1, ALDH1A2, ZNF335, SLC16A7, SCAF1, HOMER2, RETREG3, TXNRD1, FKBP1A, HACD1, LETM2, BMS1, KCNN1, POLE, TMEM59L, TRIM72, ARF3, TMEM132C, UBE2Z, LYSMD2, ZNRF1, ATP23, NCAM2, ARMC6, TEX29, SPIRE2, APP, OR1F1, B9D2, CCKBR, GALR3, NT5DC3, ANKRD2, SMIM45, BORCS8, STMN3, DHDH, CAMKK2, ZNF649, ERCC6, WDR7, CDADC1, B3GALT5, TGM1, KLHL1, C16orf95, BRMS1L, TESMIN, NLE1, POU6F1, MAP2K4, ZNF473, FAABTP, TUBA1B, MARS1, DOK4, UBE2R2, DCTN5, F7, EPHB6, MNT, TMUB2, ARMH3, ASXL3, FXYD7, LSM12, ZDHHC24, CDKN1B, CACNA1G, SPTLC1, SUDS3, IARS1, NUDT15, FKBP4, NKX1-2, COL5A1, PLA2G15, SCML2, TIMM22, HEXIM1, SLC43A2, CEMIP, CRTC1, WNT11, HS3ST4, MN1, RRN3, CCN3, SC5D, U2AF1, ZNF410, NPTXR, NMRK1, TGFBR3L, SCO1, ZNF706, PNMA8A, PIP4K2C, M6PR, MYCBP2, HSP90AA1, CNMD, KREMEN1, CELF1, DNAJC25, NUDT10, C11orf68, ASAH2B, POLR2E, SBK1, THOC5, TRAPPC2, TMEM121B, IPO7, ZSCAN1, RPS6KA5, ZGLP1, RORA, SDR16C5, AZIN1, CACNA1I, PCBP3, RASGRP1, NAA20, GRK5, URB1, GRK2, ECD, NXPH3, LINGO2, ELAVL3, TNK1, AP3B2, ATP6V0A1, CCDC88C, ERICH1, DNAJC28, KIFC2, DCAF4, LANCL3, NOPCHAP1, ACOT8, AIRE, MUC6, MAZ, TRIM9, HIPK4, FXYD2, UPF3B, ACR, VCPKMT, FTO, DNAL4, CLTC, TBC1D30, HNRNPL, GRK3, CKAP5, CYP26A1, C14orf132, STMN2, TESC, SLC35A2, SEZ6, VLDLR, HAPLN4, RALGPS1, COPS2, SYT12, FDXACB1, SPATS2, TRMT2B, FBXL19, RAB18, RAD51AP1, EDC4, ZNF222, INPP5A, HAS3, KCTD17, ARK2N, PRDM15, RRM1, GSG1L, GRIK4, ZNF582, RALGAPA1, PPP2R2D, SUCLA2, SH2D3C, LRFN1, CCNDBP1, NBR1, AKAP11, PANX1, PABIR2, RABGAP1, OPTN, RUNDC1, KIF3B, SMARCD1, LSM14B, PHOSPHO1, FAM174B, METTL22, DPYSL4, ARFIP2, PPP1R13B, PNMA3, TMEM63C, LRRK2, TBKBP1, VSTM2L, CYP24A1, RAB40B, DUT, SKIDA1, TRAF3, ACAD8, STRN3, CNKSR2, MIS18A, PDXK, CD274, AGAP2, ZNF468, GRIN2D, ZDHHC5, SMIM10L2B, MMP17, SYNGR3, OPA3, ZNF628, CTIF, KPNB1, IFT38, WIPF2, LHX6, ATP8A2, MGAT3, ECSIT, STAMBPL1, ZNF470, TRPM2, SMIM10L2A, DENND1A, EFNA2, CHRM4, TOMM34, GDAP1L1, MAP2K5, SPMIP5, CNNM1, SHANK3, CD6, DHRS13, DEPDC5, VTI1A, TESK1, SLX4, FBXO21, KCNJ4, SHC2, EPN3, TMEM106C, C2CD5, PDZD4, MC1R, CBARP, FBXL15, PITPNM2, LIN7A, RAB6A, NOVA1, ZNF28, ANKRD26, CHRM1, STXBP1, RANGAP1, SCAMP5, RILP, ZNF689, ADGRL1, KIF5A, CASKIN1, NECAB1, PIGQ, SLC25A42, PHLDA2, BTBD1, UNKL, LRFN3, EBF3, TPSB2, GRIPAP1, AP3M1, FNDC3A, SPTB, ATXN7L3, GNA11, GATD3, EIF1AD, WNK2, CHODL, C2CD2L, ARMCX1, AQP7, NLGN2, AFG3L2, PGS1, PSMD7, ATP6V0C, DBNDD1, ZNF711, TIMM50, GBA2, NUMBL, AAGAB, PFKP, GNB1L, DNAJC9, CIC, ARL2BP, SULT1A2, TSHZ3, CTXN1, JOSD1, POLR2A, TBCEL, PDHX, CFAP410, MIEF2, SCYL1, YPEL1, H4C16, TCEA2, ZNF74, SLC35G1, HS6ST3, RNF41, GMPR2, CFAP61, PGK1, RASL11A, RAB37, SRRM4, SLC25A22, DDX25, SLC8A3, ARID3C, SHISAL1, CKMT1B, ARHGAP36, UBFD1, DBP, ZNF180, PGAP6, C19orf12, ZNF821, VSTM2B, KLLN, ISM1, GOT2, CYGB, EIF4G2, GLRA2, ATP2A2
Column: elife-70779-fig8-data2.xlsx-Raw_enrichment_results-Unnamed_224
Caption: of the adjusted p-value of each term. See also Figure 8—source data 1 and **Figure 8—source data 2**  Enrichment results of the genes in the consensus module (colored ‘turquoise’)

Genes (365): CRK, CHP2, ZNF574, HINFP, RAP1GAP2, RBM18, WDR45, APBB1, ADAMTS5, PIP4P2, CSDC2, WAC, SOX1, ADPRM, SMIM10L2A, ABAT, ANKRD13D, CEP76, TRAP1, MPP3, TBKBP1, SYNDIG1, TMEM8B, TCF25, CNTN1, KIF5A, CDKL1, AKAP8, KLHL26, FIGNL2, DNAJC9, SLC9A6, RNF34, YWHAH, LRFN1, PENK, WIF1, RAB15, OXGR1, NXPH3, DMKN, HPS6, WDR25, OGDHL, SCARB1, TTI1, SNX32, ANKRD27, HOMER2, PVR, L1CAM, COL2A1, F7, ST6GALNAC6, GARIN5A, IGHMBP2, PKD1, DRD2, GRK2, MLST8, KCNV2, CTSA, PRR15L, KCNH3, FNDC3A, DCTN5, TM6SF1, HSP90B1, TBC1D31, EFNA2, FAM234B, SYNJ1, CIT, ARVCF, FLT3, CES5A, STRC, MORN4, TIMP2, ULK1, CERK, KDM8, STK32C, SH2D3C, GIT1, TGM1, SEZ6, GALT, KRAS, TAFA2, NDFIP2, RTN3, ENOX1, FXYD6, NPTXR, RIOX1, PPFIA2, HCN2, ARMCX2, LOC102724594, SYS1, CTR9, TOLLIP, TMOD2, ZFP91, RNF6, FJX1, ATP6V1C1, RETREG3, ZFP1, UBAP2, TRPV6, NIPSNAP1, TERF2, FAM120A, KATNB1, CSTF2T, TCF20, SC5D, AZIN1, KRT17, TDRD9, SLC12A5, SCAF1, GLB1L3, GLT1D1, PLCXD1, NYNRIN, CST6, TTC9, CHM, DLGAP2, MIEF1, EPN1, ADGRA1, CDKL5, CACNA1G, DCLRE1A, DOC2B, NUDT11, KICS2, CA11, CHAMP1, ARHGAP44, MAPK1, PLEKHD1, NCAM2, PNMA8B, RHNO1, CDH8, TRHDE, MAST3, HAPLN4, KCND1, QPCTL, AMN, TRIP11, VWCE, UPK1A, PSMC4, SP6, RAB40C, SIRPA, NEDD4L, PDPK1, SENP3, NOS1, GVQW3, PWWP3A, PPP2R1A, TRAF3, CELF5, ADAMTS10, TMEM266, ATP2B3, UBE2I, PLEKHA2, RUNDC3A, JSRP1, SEC23A, HEXIM2, APP, PCDH8, ANAPC7, SPTBN2, AP2A2, HRH3, PYDC1, CBARP, ZSCAN29, TSGA10IP, PHOSPHO1, ZNF845, EGLN2, KPNA3, DYM, SULT1A4, DNAL4, SPOP, CFAP410, RNMT, MAPK8IP3, GART, ATG13, HDHD2, TLN2, BORCS8, ACTR1A, SAMD10, MRPS16, HSPA12A, STX1B, LRRC28, SLC37A1, NELL1, ALKBH6, SLC39A6, NDUFA9, CA10, COL6A1, HEY1, H2AJ, STXBP1, PDXK, OSTF1, ZNF667, GPR83, ADPRHL1, DNAJA1, ZSCAN18, TM9SF3, WSB2, PITRM1, MACROD2, SRRM4, PITPNB, STRN3, RABGGTA, LSM12, TBCD, INSM1, ADSL, ABRAXAS2, GPR68, HSPA14, MARCHF9, GBA2, FAM161B, SORL1, AQP3, TUBG1, RAE1, POLR2A, TVP23B, EID2B, STRBP, PROSER3, ZNF468, MADD, ESRP2, CENPP, RET, FADS6, DACH1, RPA1, DNMT3B, TM6SF2, ZNF503, SLC16A8, TLNRD1, NGB, SUGP2, EIF3C, KBTBD4, VRK1, PIP4K2C, TANGO6, PGBDF, AP4S1, MPP2, DPYSL4, ZNF878, SUMO3, CARS1, TIMM10B, ARSL, COMMD3, SNAPC2, TBCEL, GOT1, GATD3, TXNDC16, GLG1, PRMT1, AP1B1, GPR176, SCARF2, ACOT9, CBX6, GNG10, LETMD1, SPTBN4, LURAP1L, PRRT2, RILP, PPME1, MASTL, TCERG1L, CFAP119, BMERB1, ANKRD52, TTPAL, PGAM5, KCNJ14, C12orf75, ZNF285, GALK2, FOXH1, RNF113A, LHX2, ZNF835, FHIP1B, IFIT1, G6PC3, PAFAH1B3, CDON, MOSPD1, AP3B2, RBP4, PRPH, FDX2, C15orf61, JMJD6, TEKT5, SLX4, TCP10L, EID3, FBXO31, ATXN7L3, SSTR3, XK, BRMS1L, CCNE1, ZNF711, IARS1, TIGD7, WNT10B, CA12, TRPM2, COPS2, SULT1A1, INPP5F, C19orf12, CA4, OLFM1, AP1S2, MTRFR, GALNT18, HS6ST2, SLC25A42, STAM, TMEM191B, CIAPIN1, GABARAPL1, SBK1
Column: elife-70779-fig8-data2.xlsx-Raw_enrichment_results-Unnamed_225
Caption: of the adjusted p-value of each term. See also Figure 8—source data 1 and **Figure 8—source data 2**  Enrichment results of the genes in the consensus module (colored ‘turquoise’)

Genes (364): SCN4B, SPATC1L, PGP, TDRD12, SYAP1, BRSK2, NPHS1, MAZ, CENPP, SLC9A6, MED6, PACSIN2, USB1, SH2D3C, ADPRHL1, ADAM12, NXPH3, TRIM3, BPNT2, CS, FUT1, CIT, ZNF563, STIM1, PRKCB, MFSD11, CCDC88C, SLITRK5, TOM1, CELF1, NCAN, FZR1, APMAP, PPP1R16A, PCDH19, ZSCAN2, LGI1, LIPG, SBNO1, PRMT1, UBASH3B, PEAK1, PKNOX1, CBX6, PFKM, GLT8D2, TSHZ3, SEH1L, ST6GALNAC6, ZW10, GPHN, ASPDH, WDR4, IMPA1, SUMO3, GPN3, AGAP2, EIF3C, COQ6, CTIF, SLC25A25, CSNK2A3, SPOP, CDADC1, WAC, GART, PRR19, PUS7L, RERG, TP53RK, CRTC1, CYP2A6, C12orf75, RABGAP1, TMEM132D, DENND1A, GLCE, ZNF845, RUNX1T1, EIF1AD, MAP2K4, ASMTL, TAOK3, G6PC3, TRAP1, CPT1C, GSG1, TRMT2B, TACC2, ZDHHC21, ZNF582, KLHL1, BAIAP2L2, GAL3ST3, ACOT4, MPP2, PROSER3, CKAP5, CDIPT, KBTBD11, LIAT1, EFNA2, RASGEF1A, NRIP1, CAPN5, API5, SLC43A2, CFAP410, BEX5, SGSM2, ANKLE2, BORCS5, SEPTIN5, THOC5, CKMT1A, CDYL2, PDHA1, EXOSC6, B4GALNT1, PPM1H, MYPOP, HLF, MOCOS, ITGA3, TRAPPC6B, BOLA2, APC2, ZNF584, SMIM10L2B, SORL1, PDE4A, PARG, CDK8, SLC25A17, MUC6, MZT1, NOLC1, SCAI, TPM1, KRTAP5-7, REXO1, PEG3, DHPS, GRIPAP1, POLR2C, SOHLH1, PRKCG, STS, KRABD5, SLC32A1, COCH, KCNMA1, PTF1A, KIF20B, HAP1, CCT8, TNFRSF11A, ZG16B, ABCC1, RAB26, WIZ, QTGAL, NECAB3, RTN4RL1, SRP54, RIC8B, LINGO3, EIF4G2, CCNE1, MRPS16, CCKBR, RABGGTA, P4HA3, SLIT1, SLC7A1, CYP46A1, GSPT2, SLC1A1, SNAP29, FAM180B, DNAJC28, LEO1, GID8, CCDC86, MAP3K9, MED21, MEX3B, ABCG4, BCL7A, ATP6AP1, EIF5, DLEU7, ZNF519, PUS1, KSR2, NFE2L1, DCUN1D2, GALNT8, RPH3AL, MEI1, HAS3, APPBP2, FAM131B, TRPM2, PPP1R3F, RAB22A, AKAP6, SLX9, CANT1, RAP2A, BEAN1, AKR1E2, SULT1A2, B3GAT1, CSNK1G1, ZNF493, PIK3R2, ATP6V1C1, ACVR1B, PPP2R2D, CBX7, ZNF546, SKOR1, RSPH14, MC1R, GEMIN7, HDAC5, ADAT1, SC5D, TIMM50, RBBP7, ATL1, LRRC10B, CTXN1, PPP1CA, TVP23A, TCEA2, LTBP4, YEATS4, COX10, GNAO1, NOL6, UGCG, CHGA, C11orf68, FANCF, TRIM72, GNE, BAIAP3, KITLG, BORCS8, LYSMD4, STK32C, PNCK, SKIDA1, ZNF248, SPINDOC, ZNF229, GATD3, RFK, OR2C1, POLR3F, ATXN7L3B, ZNF215, CHUK, ACOT8, GPR137C, TANGO2, TSPAN9, NMT2, PARP2, ADCY9, BTBD1, USP7, FBXL16, EIF2AK4, NOP9, PDK3, PRPF40B, PWWP2B, CORO6, SPATS2, AQP7, SERINC3, ADAMTS5, SBK1, ATRNL1, TUBG1, DKK1, ANKRD13D, TRPC6, RHOXF1, XPOT, NOP56, PANK1, TMEM8B, KCTD2, LRRC37B, FAM171A2, TM6SF2, UBAP1, RUNDC3A, PDZD8, CYP27B1, ASPG, SACK1G, TUBGCP4, FMNL1, TSPAN7, RPUSD4, SENP3, FXR2, AP4S1, ZNRF1, PHF24, EFNB3, TUBG2, ARMC6, P2RX5, ATXN7L3, ZNF382, LDOC1, MRPL10, AMN, RTL1, TOP6BL, SYNE4, PPP3CB, SLC27A2, ZNF610, CALM3, LMTK3, GGNBP2, ELFN2, KCTD4, SFXN2, KPNA3, ZNF169, ADAM9, TAFA5, SLC25A32, POLRMT, ZNF484, KNDC1, NAPB, PIP4K2C, DDN, BICDL1, NTHL1, SMPD3, AVPI1, ZNF562, SEL1L, POU6F1, XBP1, TMEM65, RHBDL1, JPH3, AACS, FBXL19, DOP1B, GSK3A, ARMCX5, NF2
Column: elife-70779-fig8-data2.xlsx-Raw_enrichment_results-Unnamed_226
Caption: of the adjusted p-value of each term. See also Figure 8—source data 1 and **Figure 8—source data 2**  Enrichment results of the genes in the consensus module (colored ‘turquoise’)

Genes (362): ARMCX1, RASL10A, PIF1, STRN3, SORL1, EIF5, FHOD3, HSPA5, PSMC4, ZNF74, SPRYD4, DHRS11, PRMT8, PLEKHA1, HTR7, SRPRA, SHFL, ARHGAP44, NHS, RHEBL1, TMEM117, KIRREL2, SLC4A8, ABTB3, CASK, ZNF528, KLHL33, GALNT9, MYOM2, ESCO1, NOVA2, SYT12, ZNF780B, VPS53, ELOVL3, BORCS8, HSD17B12, GGT7, KCNC2, ARFIP2, AARS1, LIPG, FAM171A2, TM6SF1, PCNT, RUNDC3A, STRN4, C1QTNF4, TMEM184B, LSM12, ZFYVE27, BRSK2, STRBP, MPPED1, ZKSCAN2, CST6, SIM2, ZNF174, UBL4A, HS3ST3B1, BICDL1, SF3B2, MFSD12, ZNF93, LHB, SRP54, PLPP6, JPT1, VPREB3, VSTM2B, VAPB, PWWP2B, KCNMB4, UBASH3B, SUGP2, EIF2S1, SHROOM2, KIF20B, KLF16, EML1, APBB1, CREBL2, CLEC16A, AGAP2, ZNF267, KCNA1, TMEM179, NECAB2, SULT1A1, GCAT, RIMBP2, NUMBL, LIN52, CHD3, CAMSAP1, GFRA1, RNASEH2B, TXNRD1, COMMD3, MARCHF9, ACLY, CSRNP2, C11orf71, PRRT2, ARVCF, NUAK1, ASMT, TAOK3, SYNGR1, ST6GALNAC6, RNF26, TM6SF2, KIF23, USP12, AQP3, CLUL1, ZNF132, TNPO2, NF2, BICDL2, RASD2, ADAM32, SYT7, ZNF239, TLK2, BECN1, CCR10, PIP5KL1, PNMA1, CBX8, PKIG, SUDS3, CARM1, SPATA7, UBE2Z, SPOP, PNPO, ELAVL1, C1GALT1C1, SULT2B1, RAB35, SLC24A3, CACNG8, CWF19L1, TCAF1, INPP5A, KICS2, NIN, SLC33A2, IDH3A, CAMK2G, ZWINT, FAM156A, SHBG, ZNF592, ENTPD6, LDOC1, GNG7, GALNT18, CSTPP1, ATP1A3, SLC25A32, MYO5B, UNKL, TAMALIN, GPRASP1, CA7, TOMM40, TMEM35A, ADCY9, TNFRSF13C, TRIM69, FHL1, P2RX6, SPPL2C, HSPA8, RNPS1, HAPLN4, FAM180B, DACH1, RRM1, VAT1L, TBC1D10C, THNSL1, CHTF8, MPHOSPH8, TUBB3, DOK4, CCDC34, ATP2B1, FBXO33, INSYN2A, CPEB1, DPH1, B3GNT4, RRAD, GLCE, PKD1, SAMD14, RNF215, TM2D3, HROB, PAK1, CIBAR1, HERC1, CABP7, TUBGCP2, RBBP7, PPP3CB, GNG13, IPO5, ZNF484, BOLA2, CPT1C, PALM, PRSS3, DZIP1, HSP90AA1, MEIOC, PTGES2, ZFAND1, ZFP90, FBXL16, PDZD4, RIMS2, SUSD1, TP53BP1, CTSA, EIF1AD, FAM110B, PTPRA, ARID3C, MAP3K9, MMD, RAB3A, FAM216A, KPNA3, NOG, USP47, FAAP24, CALML3, TIAM1, DPYSL4, SLITRK4, TMX3, NKPD1, OR13J1, TMEM132B, CAMKK1, SULF2, ATF5, MAPK6, CIC, BMAL2, LGMN, HAPSTR1, SLX9, SFTPA2, AS3MT, NRIP1, KRTAP5-8, BUB1B, RMC1, ALKBH6, RPA1, WASHC2A, PKNOX1, MEGF8, POLR1E, METTL1, DHPS, PPP1CA, CORO7, ZNF667, MARK2, RHOT1, WNK2, CASKIN1, AMFR, CHRNA4, PANX2, BAG5, ST13, USP25, STX1B, SEZ6L2, ADARB1, ZP1, SULT1A4, KLHDC4, ZNF33A, MAP7D2, KRABD5, FAM171A1, U2AF1, PTPRO, DCUN1D2, GAS6, IQSEC3, NYNRIN, CBX7, KLF5, HSPH1, GNPNAT1, SLC9A6, ASB8, NPHS1, PCBP3, GCNT1, MOB2, DCAF4, TIMP2, ANKRD27, FGF13, RNF112, PLK5, ATP2A3, CEP126, KCNH3, ZNF304, CCDC92, MIS18A, EFNB3, USP27X, FRAT1, CCDC7, NOP9, RIC3, KLK5, PGM2L1, CACUL1, LRRC37B, GNS, TFE3, NUDT15, EPS15L1, ERCC6L2, KAT7, INSM2, CACNG3, GABPB1, SUMO3, LYSMD2, DNAJB5, ZNF875, LHX2, GPATCH1, TYW2, MOAP1, TSHZ3, SLC35G1, SLC5A3, ACTR5, MMP15, TTC36, TTC39B, ZNF772, TRPM2, GRIN2B, CFAP410, TSPAN7, HEMK2
Column: elife-70779-fig8-data2.xlsx-Raw_enrichment_results-Unnamed_227
Caption: of the adjusted p-value of each term. See also Figure 8—source data 1 and **Figure 8—source data 2**  Enrichment results of the genes in the consensus module (colored ‘turquoise’)

Genes (360): DBP, RWDD2B, NELL2, MYO5B, CABIN1, TRPM2, ADAM11, POLR3B, ANKRD27, ERC1, USP25, TDRD12, ZNF93, LRP3, PPP1R9B, B3GLCT, ELAC2, SCAI, SSTR1, GPR158, ALPK3, TM6SF2, WNK2, BMP4, TSPAN18, PPP1R13B, CPEB3, CALM1, ARMCX2, L1CAM, FAM24B, CSNK1G1, RHBDL3, ST3GAL2, LIN7B, ANKRD13D, SLC35E1, FKRP, USP2, EID3, FARSA, ZC3H7B, INSM2, INIP, INTS6, FHIP1B, HUNK, MZT1, TP53TG3D, UBE2L3, ZNF267, CBX4, TMUB2, POLD3, MAZ, CCNE1, TMEM132A, EBF3, AP3B2, ZNF814, CYP27B1, RGS6, TUBA1B, LRFN5, ANXA11, CHGA, TP53RK, GNG13, HS3ST4, PLPPR3, SLC35D4, BCL2L10, ITGA3, SNX16, KLF16, INPP5A, ANGPTL6, RCOR2, CDIP1, LRRC14, TMOD2, FNDC3A, MARCHF9, MEGF8, DEGS2, PCNT, FRAT2, TTC9B, BLOC1S3, TLL2, CES3, DKK3, METTL15, LRRC55, HSPA8, SLC47A1, TMEM250, PNPLA5, SEPTIN3, CD274, FAM117A, MADD, XPOT, TTC19, TMEM25, SLX9, RNF139, KCNB1, HLCS, CAMK2G, AP2A1, HACD3, DENND1A, UNC79, SLC38A8, GRB2, SUDS3, MRM1, PTHLH, CSNK2A2, LRP12, CDYL2, PACS1, P2RX5, CANT1, UBE2G1, ZNF597, CORO7, OSBPL8, ZFP28, LRRC37A, RASL11A, SNAPC3, ZNF367, KATNB1, RMI2, GALR3, NXPH3, CEP170B, POLE, REXO1, AP3M1, EEF1A2, CCDC184, ANKRD16, SLC25A25, ZBTB45, GEMIN4, ZNF28, DEF8, H4C16, HTR7, NPIPA7, DMXL2, WSCD2, ADGRA1, CCDC157, ATF7IP2, SYNGR1, SIM2, SGSM2, PCBP3, FOXRED1, AKAIN1, DENND6B, NUDT21, GRIK5, CLCN7, GSS, CSNK1G2, RIMS2, PRIM1, PYGB, DLEU7, PRPF40B, PRR15L, SYNE4, PGAP6, GALT, SULT1A4, FIGNL2, TMPRSS6, GLT1D1, TMEM229B, URB1, LZTS3, DUOX2, CRABP1, PDE4C, KRTAP5-9, KCNA5, PPP1R3F, DISP2, NEFH, KCNAB3, GPRASP2, ATP2A3, MSL3, CSMD1, PTPRR, UBE2D1, SRRM4, MOB2, LRRC49, CYB561, TIMM10B, RTBDN, C1QTNF4, YIPF2, CHAMP1, MAPKAP1, BIRC2, VPS33A, YJEFN3, TBC1D10C, ATP1A3, PTF1A, SHROOM2, GPR19, HDAC5, CDIPT, ALOX12B, PIP4P1, BRMS1L, CDH3, NUDT4, RTN4R, L3MBTL2, POU6F1, ZNF839, ZNF540, ZNF416, CD99L2, NOVA1, HIF1AN, ZKSCAN2, CNFN, UTP4, ZNF385C, CUL2, HS6ST3, ABHD12B, MAP1A, PDP1, KCNJ4, NPIPB12, PPP1R16B, LDOC1, SYNDIG1L, TUBA8, AGAP4, DAGLA, SLC9A7, VCP, LMO1, RTTN, ZNF554, CLIP3, UBASH3B, AQP11, ZFYVE1, DGKE, HSPA12A, MBOAT7, NYNRIN, NAA20, PSPC1, GRIA3, KCNC3, TSPYL2, NKPD1, PPP5C, CSNK2A3, EFNB3, FBXO10, SCARF2, NOL6, PTGES3L, TTC39C, PITPNM1, CACNA1H, SCML2, TMEM185A, ARK2C, PRUNE2, SFRP5, DUSP3, PIP5K1C, ZNF615, CHODL, ZNF410, ZNF682, ATP23, MAP3K10, ZNF668, CHAF1B, GLA, G6PD, KCTD13, MMP17, BAG5, STK32C, CCND2, TPK1, GATC, CNMD, PLEKHA5, ASAH2B, SKA1, GSPT2, ZNF33B, AP4S1, FAM171A2, IDS, PGP, EIF3A, PIP5KL1, CTU2, TRIM3, ARMC6, CLMP, TBC1D30, FAM120A, ABCA3, STK24, GAS6, TIGD7, CNNM2, RAI2, GBF1, FXYD6, CALY, RRP1B, RAB35, DNM1, LMO7, ZMAT4, RRAD, BOLA2, UBE2R2, KRT8, ATP6AP2, ZNF562, KIRREL2, MAGEC3, MINDY3, UBXN2B, DUSP8, DRG1, GAL3ST3, MEIOC, KCNK15, CCIN, GDPGP1, NANP, CUX2, GNAS, RPS6KA3, SUMO3, MGAT3
Column: elife-70779-fig8-data2.xlsx-Raw_enrichment_results-Unnamed_228
Caption: of the adjusted p-value of each term. See also Figure 8—source data 1 and **Figure 8—source data 2**  Enrichment results of the genes in the consensus module (colored ‘turquoise’)

Genes (360): KLC2, GNS, LTBP2, STXBP6, MGAT3, ZNF626, TRIM9, ZNF219, CMAS, CSNK1G2, HLCS, GATC, TP53TG3D, AFG2B, RRP12, PSD, DNAAF2, TAC3, DENR, PRRT2, CNTNAP2, AKAP10, AHNAK2, SLC25A17, SLC4A8, MIS18A, IL17RA, PTPRT, KCTD14, ADGRA1, CDIP1, KAT7, HOMER2, PNMA8C, LIN52, SBK1, ALOXE3, C10orf88, WNT5B, TMEM191B, C12orf75, OTUB1, TIRAP, MAST1, PRSS3, NECAB2, PDZD7, PCDH8, CDIPT, ZNF248, ALOX15, RANGRF, TCF20, ADARB1, THAP10, PWWP2B, ZNF610, TTC7B, GDI1, SKA3, PIF1, ARL14EP, MIEF1, MBTPS1, MCPH1, LRFN3, KRT18, ADAM11, DOC2A, FEN1, ZNF682, GINS1, TP53I11, USB1, RANGAP1, MSANTD4, PNPLA3, CKMT1B, ERCC6L2, FBH1, GPI, CCDC91, RALYL, WIF1, COX10, LRP12, TERF2, SPATC1L, KANSL2, PRSS36, PDK2, ACACA, MAZ, APBB1, ARMCX1, AFF2, ARCN1, PBX4, OXGR1, CDK16, CPEB3, MPZL3, TMEM132D, HSPA5, RUNDC3A, DDX24, MMP24, SUPT16H, ZIK1, FRMPD4, CHAMP1, SSBP4, KL, HCCS, DET1, CABP1, MOAP1, C1QL3, FBXO33, CD6, MNT, CACUL1, TIMM22, RTN4RL2, BLOC1S3, ZNF574, IFITM10, WARS1, MEIOC, TOMM5, TIAM1, LURAP1L, CELF1, MED16, TSHZ3, NF2, ABR, BTBD2, TCERG1L, UBE2I, RAD23A, PBX3, PITPNM1, CHD3, MED26, SPNS2, CIT, ARFIP2, ICAM5, LYSMD2, GAL, EDN3, ZWILCH, NDUFAF6, TRAF3, TMEM179, ZCCHC3, SF3B2, GAD2, TIGAR, H2AJ, ST8SIA5, SYNJ1, ATP7B, HSD11B2, TRIM66, SEC16A, LILRB5, KLF16, FAIM2, LEO1, SGSH, GPATCH1, GRAMD1B, CDKL5, MATK, NETO1, NFE2L1, ZNF410, SAMD10, SLC25A25, BEX1, LRRC37A2, CES4A, TM9SF3, PGAM5, PCCA, STRN3, PARP2, ULK1, CACNA1H, TDRD9, SEZ6L2, CLIP3, SSTR3, GARIN5A, DBNDD1, OGFOD1, CENPV, UNC13B, CD27, BSPRY, ARHGAP28, SHANK3, ZNF77, FBXO34, MBD1, KIF11, CILP2, ZNF169, ATF5, XYLT2, MBTPS2, TEF, C17orf75, ARHGAP35, LHX2, SNAP29, TAFA2, BMAL1, TMEM185A, SRP54, MAPK1, KLHL22, DNM1, CDKN1B, SPINT2, SLITRK4, KLF5, METTL1, ZFPM2, MAPK8IP3, GPRIN2, RALGAPA1, CHRNA5, DYRK1A, MAGED1, CYP27B1, HAS3, SGSM1, ZNF382, CDT1, NTRK3, PIN1, RET, SLX9, DCC, SNN, ACTN1, PDXK, TIMM29, HABP4, RAB40C, NPIPA9, SEC14L6, ADAMTS5, TM9SF4, RNASEH2B, SH3GL2, GOLGA7B, SLC38A1, ITGA3, GABRQ, KCNH4, PHYHIPL, FLT3, INA, ZNF468, GPRASP3, SCARB1, ZNF470, EXOC3L2, MDGA2, DNAL4, EIF4ENIF1, AKAP1, ATXN7L3, VPS13A, CCNF, RNF157, OBI1, DKK1, THNSL1, KRABD4, ZNF774, NCAM2, VPS35, CD99L2, NUDT10, PTGIS, SART3, CDHR1, DDRGK1, DUSP8, CCNP, UBAP2, TMSB15A, SRRM4, SYT1, FUT1, FAM117A, CABYR, ACE, C19orf73, ZNF329, XRRA1, GRK5, FAABTP, TRUB2, GNE, AP3M1, YWHAB, SQLE, KNDC1, ACVR1B, USP47, NDRG4, TDRD12, FOXD4, SPRN, DCAF4, IL34, ABTB3, PPP1CA, GLYR1, GRIK5, NTN4, OR2C1, THY1, HS3ST4, RNPS1, XIAP, GNB5, SLC16A8, SULF2, PRDM15, MAGED2, PCBP3, PHLDB3, ACBD4, TVP23A, CDADC1, JHY, SEC23A, IKBKG, RUNDC1, CBX8, INSM1, RIC3, BRAP, ZNF503, MYBBP1A, MPP3, KNSTRN, IFT38, RNF121, PHF24, NKX6-3, CLMP, SDCBP
Column: elife-70779-fig8-data2.xlsx-Raw_enrichment_results-Unnamed_229
Caption: of the adjusted p-value of each term. See also Figure 8—source data 1 and **Figure 8—source data 2**  Enrichment results of the genes in the consensus module (colored ‘turquoise’)

Genes (363): UBE2R2, TMEM191C, MAPKAP1, GLTPD2, URB1, ASPG, INTS6, ERCC6L2, ZNF544, KIF11, METTL1, ANKLE2, GDPGP1, KCNAB3, CHRNA3, KNDC1, TEDC2, RUNDC3A, CLP1, OLFM4, BRI3BP, AIRE, NBEA, SLC35E4, SLC7A4, ZNF66, GAL, FERRY3, VWCE, TLE4, APP, SAMD14, UBQLN2, UBE2Z, CDK5R1, TMEM185A, LIN7A, AMDHD1, NOVA1, NRIP3, CHTF8, ANKRD27, BEX1, ZNF174, GOT2, UQCC1, LSM12, RNF34, RMI2, ATP23, FBXL14, VPS35, BTBD10, ZNF585A, HUNK, KCNJ4, UNC119B, DYRK1A, PRPSAP1, TMTC1, ST13, RAP2A, LEO1, VAC14, CBX4, ZNF521, HS3ST3B1, EIF3A, TADA2A, PTDSS1, RAP1GAP2, PDK2, SEZ6L, NALCN, GNG2, SULT1A2, ZNF473, MPP1, LMO7, WDR25, EIF5, SMIM17, UBE2I, ADSL, SSTR1, TBC1D10C, RAB2B, PPP2R2D, MRLN, SCN3B, ANKRD26, KCNMA1, LIN52, ARL17A, SEZ6L2, RUSC2, NUDT11, DNAJC24, NBR1, ZNF407, DOC2B, ATL1, CBFA2T3, BICDL1, ACOT9, MYO5B, KCNH6, ZGLP1, ABCB9, KIF3B, BCL2L10, FAHD1, WASHC5, MMP15, ELL, SENP8, EPX, TMEM38A, SHFL, CD99L2, KIRREL3, TRIM72, ZNF682, NANP, AFF2, SEC14L6, RALGPS1, LSM14B, PSTK, FAM156A, DKK3, ADAM11, GSKIP, YPEL4, KDM8, DNAJB5, BBC3, BRMS1L, SUPT16H, HECTD4, NMT1, KCTD13, SLC37A1, AAGAB, TMOD1, AP4S1, PDE2A, KBTBD4, NAGPA, UBAP1, PBX4, CLMP, CSNK1G2, CCSER2, NR2E3, GRIK4, PPM1F, EXOSC6, PDCD2L, GPATCH1, FAM234B, MESP2, ZNF575, PACS1, FGF9, ADNP, ELFN2, AREL1, NRSN2, UBL4A, MARK4, ORC6, ZDHHC21, GPRASP1, NLRC3, RASGEF1A, CRK, ZFYVE1, KLHL33, TLE5, TESMIN, SLC38A8, PLCXD1, RWDD2B, GPR158, LMO1, CIC, DIPK1B, ZC3H7A, SLC26A11, ARF3, EXOC6, GATD3, SIPA1L3, ZNF618, MYO5A, TAMALIN, STIP1, INPP5A, ZWINT, MIEF1, ACVR1B, MBTPS1, ZNF551, CELF2, TCEAL1, PTGES2, SYT15, SMARCA2, POLR1E, CYP2E1, TULP2, PRDM11, PDHA1, MYBBP1A, THRSP, EXOSC1, FBXO33, UBR7, SLIT1, ABCA3, RIMBP2, DCAF12L2, DACT1, NAPB, SLC9A5, CALR, TM6SF1, CORO1C, TCEA2, DDX6, TMEM25, PUS1, SFXN3, ANK1, TIMM10B, YEATS4, MSL3, DNAJC28, USP22, TMEM121B, SLC30A4, HES7, ABR, SCAI, IER2, NUMBL, ZNF25, ALG11, DGCR2, FXYD7, CACNA1G, STRC, NSMAF, TUBGCP2, MBD2, AP3D1, PNMA3, PNMA8A, PRRT2, PDCD11, SAMM50, PCBP3, L3MBTL1, ZNF574, TRIM3, RSPO2, BTBD2, EXOSC3, NDFIP2, ZNF503, BAHD1, PCNT, AHNAK2, NDEL1, PDCD7, TSPOAP1, LRP3, SIAE, CA13, HNRNPL, IGFBP6, ZFPM2, GDE1, PIP4P1, SMARCA4, PACSIN2, LRRC4B, ITGA3, HEXIM1, CUL1, ZNF845, SYNE4, ARMCX3, DET1, GALNT16, ESRRB, RAB12, CTSD, USP11, PRPS2, ST8SIA1, ATP6V0A1, WBP11, NPTXR, HIPK4, PISD, KLHDC2, PRAG1, UNC45A, MGRN1, HSDL1, CDIPT, LENG9, RPS6KA5, ZNF367, AMIGO2, KCNN4, PARD6A, SLC27A4, DLEU7, PLD6, KCNB1, JAG2, LRFN5, GOLGA2, PLD3, ZNF534, CACNA1I, PPM1H, KISS1R, SPATA2, RRAGA, DNAAF9, CNNM1, PRMT1, TPBGL, TBC1D30, DESI1, FBXL15, EXOC3L2, INPP5F, NUP93, ZNF626, TRHDE, NAB2, TOMM34, WDR24, INCENP, PRDM4, SH3KBP1, ZFR2, HACD1, MAPK3, KBTBD3, CNIH2, MEIOC, CSDC2, PSMD11, VAMP1, RACGAP1, NUAK1, MTUS2
Column: elife-70779-fig8-data2.xlsx-Raw_enrichment_results-Unnamed_230
Caption: of the adjusted p-value of each term. See also Figure 8—source data 1 and **Figure 8—source data 2**  Enrichment results of the genes in the consensus module (colored ‘turquoise’)

Genes (364): MMS19, JKAMP, ORC6, MINK1, DPF1, UBE2D1, NIN, SLC66A2, SYCE1, SYNJ1, KIF12, CACNA1C, MEIOB, ARMCX2, WIF1, TACC2, DNM1, PDK2, ENDOV, MEAK7, ZNF682, CBARP, TRMT61A, SUPT16H, RNASEH2B, RERG, ZNF367, ZBTB7A, ADAMTS5, CD99L2, HSPA5, DUT, RSL1D1, UBE2L3, FBXO10, CCNF, KCNC2, BAIAP3, ARID3C, DHDH, ZNF33A, IGHMBP2, MCAT, RAB35, ACYP1, PHLPP2, ATP6V0D1, SAMD14, AP1S2, ARCN1, NUDT14, TRIB1, ZNF592, CCDC6, SREBF2, PTPN20, MBD2, C10orf95, CKAP2, SEZ6L2, TXNDC16, NXPH4, GLE1, KCTD1, CRK, RSPO2, PITPNM1, IL17RA, ZNF181, PCNT, MIS18A, TTC19, FAM117A, PITPNM2, PYDC1, P2RX5, ADGRA1, GABRQ, FDX2, SULT1A1, ALG1, KLK10, DKC1, ALOX15, TRIM66, VSTM2B, CACNB2, SVOP, FGD1, ZNF430, OCRL, KCNK4, TUBGCP2, AASDHPPT, PARP6, UNC13B, IFFO1, KCNMA1, RCN1, RANGAP1, KLHL35, ADAD2, TTC39B, CAPRIN2, TBC1D16, NR4A1, CBX6, RAB9B, LBHD1, LRFN5, FTCD, DCAF10, EXOC6, THAP11, SLITRK1, C17orf107, TSPOAP1, CYP26A1, AP3M2, ARPP19, NSF, HSDL1, CALHM1, SS18L1, ADSL, KICS2, NCBP1, TCEAL1, ASPHD2, VAMP2, ZNF66, IPO7, ATP7B, ZNF304, CIPC, SNCG, ZNF215, ALOX12B, MDGA2, STXBP1, KIRREL2, EFTUD2, RTN4RL2, BRCC3, WSCD2, PPM1E, RIC8B, FGF14, CFAP20, SLC16A7, SSTR1, MFHAS1, ZNF41, SLC8A2, DPYSL4, SPTBN4, LRP3, FRMPD4, RAD23A, XKR7, RAB27B, TMEM179, SLC25A17, MAP2K5, IPO5, ZNF28, ZNF726, RDH13, GNA11, INSM2, GALNT9, SNN, ALG8, KLC2, LOC102724594, GOT1, TOM1, C2CD5, TSPYL5, SHISAL1, CHST15, PIP4P1, LRRC10B, ST13, SEC23A, ZNF14, WDR4, TMEM59L, MAPKAP1, CDIPT, MAP3K14, PTGIS, SIAE, NRGN, ZNF774, ZXDB, AP5S1, TRIB3, DEDD2, IDS, ZNF821, DOC2A, UPK2, LIAT1, PTCHD1, GSS, PBX3, CYP2A6, TLCD3B, GLYR1, MYRFL, PCDH20, GSG1, TMEM74, PNMA8B, ZNF597, CALCA, UBAP2, LINGO3, CCDC32, SYNDIG1L, GPR68, ELK3, XRCC1, CLP1, TRUB2, GSPT2, PRKCG, PNMA6A, PDXP, SC5D, FITM2, BCR, RAD51AP1, CPT1C, ATP23, COCH, RBM12, CCDC47, ACBD4, FRAT1, RIC3, JSRP1, ZNF48, GSG1L, RALBP1, DUSP14, SLC35C1, CKMT1A, TMEM121B, GARIN5A, SEPTIN5, SLX4, SPPL3, PALM3, TAMALIN, SPC24, KCNJ12, DUSP3, KAZALD1, PPP1R9B, CCDC183, G6PC3, KCNG1, SLC6A15, TAF4B, CCT8, VRK1, ELK1, ADNP, PIGT, CILP, B4GAT1, SLC39A9, PEX26, UTP4, COL2A1, CPAP, FAM171A2, WNT10B, PKNOX1, LYPD5, MYH10, ANGPTL6, ERCC2, GPI, ZNF587B, ITFG1, CDH8, MLLT3, ZNF239, SLC35E4, TBC1D24, CA10, NMT1, SKA3, RCCD1, FAM168A, FBXO27, MRTFA, YPEL1, SLC43A2, WWP1, RASGRF1, ZDHHC5, GDPGP1, FRMD3, OTUB2, GAD2, NLRP2, MICAL2, MCTS2, MESP1, MAP7D2, ZNF786, SIN3B, TMEM132E, GRK5, CA8, POLR3A, RIOX1, FMNL1, ASMTL, ARL2BP, RHOF, RPH3A, YWHAH, UPF2, ASIC1, SLC5A3, TOX4, UBE2O, FBXL16, JAG2, ABHD12B, CELF6, CFAP410, KATNAL1, AACS, GNB5, FAAP24, PHLDA2, ALKBH6, MYG1, TMEM145, VLDLR, CALY, HABP4, ZNF778, RBM23, BEGAIN, PDZD9, BTBD2, TAB3, CDK5R1, MASTL, COASY, TESK1, ERVK3-1, MYCBP2, MEI1, NUMBL, FLCN, DCLK1
Column: elife-70779-fig8-data2.xlsx-Raw_enrichment_results-Unnamed_231
Caption: of the adjusted p-value of each term. See also Figure 8—source data 1 and **Figure 8—source data 2**  Enrichment results of the genes in the consensus module (colored ‘turquoise’)

Paper: PMC9005191 (part 26 of 167)
